Paper: PMC12069900
Gene lists read by software from the paper's tables and supplementary files (Rummagene). Names were converted to human gene symbols, whatever the organism studied; row order is not kept.

Column: mmc1.pdf-1-GAPDH; mmc4.pdf-10-GAPDH
Genes (24): GRHL3, TP63, KRT8, ZMIZ1, KRT7, NANOG, GRHL2, ZFP36L2, KRT10, POU5F1, GRHL1, GATA3, KRT5, ID4, SMAD6, SOX2, MSX2, TFAP2A, KRT1, KRT18, SP6, KRT14, TFAP2C, KRT19
